Paper: PMC9192746
Gene lists read by software from the paper's tables and supplementary files (Rummagene). Names were converted to human gene symbols, whatever the organism studied; row order is not kept.

Column: 41598_2022_Article_13911.nxml--Gene_name
Caption: average docking affinity of the results was − 5.042 kcal/mol, as detailed in Table **3**  Molecular docking resultsIL-6VEGFAJUNMMP9EGFR
Genes (10): CCND1 CXCL8 EGFR ESR1 IL6 JUN MMP9 MYC PTGS2 VEGFA

Column: 41598_2022_Article_13911.nxml--Target
Caption: average docking affinity of the results was − 5.042 kcal/mol, as detailed in Table **3**  Molecular docking resultsIL-6VEGFAJUNMMP9EGFR
Genes (5): EGFR IL6 JUN MMP9 VEGFA
